Paper: PMC8081666
Gene lists read by software from the paper's tables and supplementary files (Rummagene). Names were converted to human gene symbols, whatever the organism studied; row order is not kept.

Column: 41586_2020_3039_MOESM3_ESM.xlsx-Sup_Table3-Unnamed_1
Caption: 172 Mb (92% compared to 22% in OANA5) X-borne sequences to chromosomes (Supplementary Tables **4**)  This file includes Supplementary Tables 3-5, 8, 10-12, 17, 19, 20, 22, 23, 26-33, 35-37, 39, 40, 46-49 and 51-54
Genes (176): ABITRAM, ACO1, ADAMTS16, ADCY2, ADGRV1, ADRA1B, AGXT2, AHRR, ANK1, ANKH, AP3M2, APC, ARB2A, ARRDC3, ATP5F1A, ATRX, BRIX1, C1QTNF2, CAMK2A, CCDC127, CCNG1, CCNJL, CCT5, CDH10, CDH12, CDH18, CDH9, CDKN2B, CDX4, CETN3, CHD1, CHRNA6, CHRNB3, CMBL, CRIM1, CSNK1A1, CTNNAL1, CTNND2, DDX4, DHX29, DIO3, DLK1, DMRT1, DMRT2, DMRT3, DNAH5, DOCK2, DTNBP1, EBF1, ELP2, EPB41L4B, FAM81B, FBXO25, FBXW11, FGF9, FNTA, FRRS1L, FST, G6PD, GABRA1, GABRB2, GALNT1, GATA4, GHR, GLIS3, GNAS, GPAT4, GRB10, GRHL1, HOOK3, HPRT1, HTR4, ICE1, IGF2, IGF2R, IKBKB, IL12B, INIP, INTS10, IRX1, IRX2, JARID2, KAT6A, KCNIP1, KCNMB1, KIAA0825, KIAA1958, LCP2, LHX9, LMNB1, LPAR1, LYSMD3, MCTP1, MED10, MEF2C, MLLT3, MOCS2, MTMR3, MTREX, MTRR, MUSK, NDUFS6, NKX6-3, NPM1, NRG1, OTULIN, OTULINL, PALM2AKAP2, PANK3, PDCD6, PDE6A, PLAT, PLEKHG4B, PLPP1, PPARGC1B, PPP2R2B, PRLR, PSD3, PUM3, PWWP2A, RAD1, RAPGEF6, RARS1, RFX3, RGMB, RIGI, RNF145, RPRD1A, SDHA, SEMA6A, SERPINB2, SLC16A2, SLC1A1, SLC20A2, SLC26A2, SLC38A1, SLC38A4, SLC38A9, SLC39A6, SLC46A2, SLC6A7, SLF1, SLIT3, SLU7, SMIM19, SNX30, SOX1, SOX10, SOX14, SOX2, SOX9, SPDL1, SPINK6, SPINK7, ST8SIA4, SVEP1, SYNPO, TAF1B, TENM2, TERT, THAP1, TMEFF1, TMEM161B, TMEM245, TRIO, TTC1, TXN, UBE2QL1, UBE3A, UBLCP1, VDAC3, VLDLR, WNT4, WRN, WT1, YWHAQ

Column: 41586_2020_3039_MOESM3_ESM.xlsx-Sup_Table17-Supplementary_Table_17_Genomic_location_of_imprinting_cluster
Genes (77): ASB4, ASCL2, ATG5, ATP10A, BEGAIN, BET1, CALCR, CASD1, CD81, CDKN1C, CDX4, CEP41, CHIC1, COBL, COL1A2, COPG2, CPA1, CPA4, CPA5, DDC, DIO3, DLK1, GABRA5, GABRB3, GABRG3, GNG11, GNGT1, GRB10, HTR2A, IGF2, IGF2R, INS, ITM2B, KCNQ1, KLF14, LIN28B, LTV1, MAGEL2, MED4, MEST, MKRN3, NDN, NPAP1, NUDT15, PEG10, PHACTR2, PHLDA2, PLAGL1, PON1, PON2, PON3, POPDC1, POPDC3, PPP1R9A, PRDM1, PREP, RB1, RTL1, SGCE, SLC16A2, SLC22A1, SLC22A2, SLC22A3, SLC67A1, SNRPN, SNURF, SUCLA2, TFPI2, TH, TRPM5, TSGA13, TSPAN32, TSSC4, UBE3A, ZC2HC1B, ZCCHC13, ZNF215

Column: 41586_2020_3039_MOESM3_ESM.xlsx-Sup_Table19-Unnamed_3
Genes (298): AATF, ACIN1, ADAMTSL1, ADGRL2, AFTPH, AGMO, AKAP6, ALK, ANKFN1, ANKHD1, ANKHD1-EIF4EBP3, AP1G1, AR, ARB2A, ARID5B, ARMH1, ASCC3, ASTN2, ASXL3, ATG10, ATRNL1, BABAM2, BCAS3, BCL11A, BMPR2, BNC2, BTBD9, BUB3, C11orf42, C11orf87, C12orf42, C5orf58, CABCOCO1, CADM1, CADM2, CADM4, CADPS, CAMK2N1, CAMKMT, CAMTA1, CCDC149, CCDC172, CCDC178, CCDC184, CCDC88A, CCDC91, CD40LG, CD47, CDH13, CDH8, CDK12, CDK15, CDK5RAP2, CEP128, CEP83, CFAP20DC, CGGBP1, CHD6, CITED2, CLSTN2, CNTN5, CNTNAP5, CPSF6, CREB1, CREB5, CREBZF, CSTPP1, DACH2, DCC, DDX17, DGKB, DIAPH2, DIAPH3, DIO2, DLGAP1, DPYD, DPYSL5, DSG4, EBF1, EFCAB7, EIF1AX, ELAVL2, EMILIN1, ENAH, ENPP5, EPHA6, EPHA7, ERBB4, ERC2, ERP44, ETS1, EXOC6B, FAF1, FBXL17, FBXW4, FHIT, FIGN, FN1, FOXP1, FOXP2, FRMPD4, FTO, FUT9, GALC, GBF1, GCA, GCG, GFRA1, GLIS3, GOLGA1, GPC3, GPC6, GPHN, GRIK2, GRM3, HAPLN1, HDAC9, HNRNPU, HPSE2, HS6ST3, HSPA14, ID1, ID4, IFTAP, IKBIP, IKZF3, IL2, INTS5, IQCM, ITGB3BP, JARID2, KCND2, KCNMA1, KDM2A, KDM3B, KHDRBS1, KIAA1958, KLF5, KLF9, KMT2A, KMT2C, LATS1, LCMT2, LRBA, LRMDA, LRRC41, LRRIQ1, MACROD2, MAGI2, MAP2K6, MAP3K20, MBD2, MCTP1, MDFIC2, MDGA2, MED23, MEF2C, MELK, METTL21A, METTL8, MGA, MMS22L, MORN5, MPPED2, MRPL33, NAALADL2, NCDN, NEBL, NEGR1, NFIB, NLGN1, NOL7, NPAS3, NR3C1, NRAP, NRF1, NSD3, NTRK2, OSBPL8, PAPPA2, PARD3B, PAX9, PCDH19, PCDH7, PCDH9, PCDHB1, PDE7B, PHC3, PHF3, PKD2L1, PLA2R1, PLAA, PLAC1, PLCB4, PLCL1, PLXNC1, POLA1, PPIG, PPP1R10, PPP3CB, PPP4R3A, PPP6C, PRKD1, PRPF39, PSMB7, PSMD14, PTPRD, R3HCC1L, RABGAP1L, RAD51B, RANBP9, RAPGEF4, RARA, RASAL2, RBBP6, RBFOX1, RBM14, RBM6, RBMS3, REEP3, RERE, RIC8B, RNF128, RNF43, RORA, RORB, RPA1, RPS6KA3, RSBN1, RSRC1, RUNX1, SAE1, SAMTOR, SCAI, SEMA3A, SF1, SH2D1A, SKAP1, SLC25A12, SLC44A1, SLIT3, SMARCAD1, SND1, SON, SORCS3, SOX4, SOX5, SOX6, SPOCK1, SRRM2, SRSF5, SSX2IP, STAG2, STK3, SYNCRIP, TAF3, TANC1, TASOR, TBC1D5, TENM1, TENM2, THOC2, THRB, TMEM135, TMPO, TMTC2, TNR, TPRG1, TRAPPC8, TRIQK, TRPM6, TSC22D2, TTLL11, UNC5D, UPF2, VASH2, VGLL3, VLDLR, WNK3, WNT16, XIRP2, ZCCHC7, ZDHHC21, ZDHHC9, ZFHX2, ZFHX3, ZFPM2, ZHX1, ZNF385B, ZNF438, ZNF462, ZNF521, ZNF536, ZNF608, ZNF609, ZNF771, ZNF800, ZPLD1

Column: 41586_2020_3039_MOESM3_ESM.xlsx-Sup_Table19-Unnamed_4
Genes (296): AATF, ACIN1, ADAMTSL1, ADGRL2, AFTPH, AGMO, AKAP6, ALK, ANKFN1, ANKHD1, ANKHD1-EIF4EBP3, AP1G1, AR, ARB2A, ARID5B, ARMH1, ASCC3, ASTN2, ASXL3, ATG10, ATRNL1, BABAM2, BCAS3, BCL11A, BMPR2, BNC2, BTBD9, BUB3, C11orf42, C11orf87, C12orf42, C5orf58, CABCOCO1, CADM1, CADM2, CADM4, CADPS, CAMK2N1, CAMKMT, CAMTA1, CCDC149, CCDC172, CCDC178, CCDC184, CCDC39, CCDC88A, CCDC91, CD40LG, CD47, CDH13, CDH8, CDK12, CDK15, CDK5RAP2, CEP128, CEP83, CFAP20DC, CGGBP1, CHD6, CITED2, CLSTN2, CNTN5, CNTNAP5, CPSF6, CREB1, CREB5, CREBZF, CSTPP1, DACH2, DCC, DDX17, DGKB, DIAPH2, DIAPH3, DIO2, DLGAP1, DPYD, DPYSL5, DSG4, EBF1, EFCAB7, EIF1AX, ELAVL2, EMILIN1, ENAH, ENPP5, EPHA6, EPHA7, ERBB4, ERC2, ERP44, ETS1, EXOC6B, FAF1, FBXL17, FBXW4, FHIT, FIGN, FN1, FOXP1, FOXP2, FRMPD4, FTO, FUT9, GALC, GBF1, GCA, GCG, GFRA1, GLIS3, GOLGA1, GPC3, GPC6, GPHN, GRIK2, GRM3, HAPLN1, HDAC9, HNRNPU, HPSE2, HS6ST3, HSPA14, ID4, IFTAP, IKBIP, IKZF3, IL2, INTS5, ITGB3BP, JARID2, KCND2, KCNMA1, KDM2A, KDM3B, KHDRBS1, KIAA1958, KLF5, KLF9, KLHL23, KMT2A, KMT2C, LATS1, LCMT2, LRBA, LRMDA, LRRC41, LRRIQ1, MACROD2, MAGI2, MAP2K6, MBD2, MCTP1, MDGA2, MED23, MEF2C, MELK, METTL21A, METTL8, MGA, MMS22L, MORN5, MPPED2, MRPL33, NAALADL2, NCDN, NEBL, NEGR1, NFIB, NLGN1, NOL7, NPAS3, NR3C1, NRAP, NRF1, NSD3, NTRK2, OSBPL8, PAPPA2, PARD3B, PAX9, PCDH19, PCDH7, PCDH9, PCDHB1, PDE7B, PHC3, PHF3, PKD2L1, PLA2R1, PLAA, PLAC1, PLCB4, PLCL1, PLXNC1, POLA1, PPIG, PPP1R10, PPP3CB, PPP4R3A, PPP6C, PRKD1, PRPF39, PSMB7, PSMD14, PTPRD, R3HCC1L, RABGAP1L, RAD51B, RANBP9, RAPGEF4, RARA, RASAL2, RBBP6, RBFOX1, RBM14, RBM6, RBMS3, REEP3, RERE, RIC8B, RNF128, RNF43, RORA, RORB, RPA1, RPS6KA3, RSBN1, RSRC1, RUNX1, SAE1, SAMTOR, SCAI, SEMA3A, SF1, SH2D1A, SKAP1, SLC25A12, SLC44A1, SLIT3, SMARCAD1, SND1, SON, SORCS3, SOX4, SOX5, SOX6, SPOCK1, SRRM2, SRSF5, SSX2IP, STAG2, STK3, SYNCRIP, TAF3, TANC1, TASOR, TBC1D5, TENM1, TENM2, THOC2, THRB, TMEM135, TMPO, TMTC2, TNR, TPRG1, TRAPPC8, TRIQK, TRPM6, TSC22D2, TTLL11, UNC5D, UPF2, VASH2, VGLL3, VLDLR, WNK3, WNT16, XIRP2, ZCCHC7, ZDHHC21, ZDHHC9, ZFHX2, ZFHX3, ZFPM2, ZHX1, ZNF385B, ZNF438, ZNF462, ZNF521, ZNF536, ZNF608, ZNF609, ZNF771, ZNF800, ZPLD1

Column: 41586_2020_3039_MOESM3_ESM.xlsx-Sup_Table31-Unnamed_6
Genes (139): ABCF1, ABHD16A, AGER, AGPAT1, AIF1, APOM, ATAT1, ATF6B, ATP6V1G2, B3GALT4, BAG6, C2, C4A, C4B, C6orf136, C6orf15, C6orf47, CCHCR1, CDSN, CFB, CLIC1, COL11A2, CSNK2B, CYP21A2, DAXX, DDAH2, DDR1, DDX39B, DHX16, DXO, EGFL8, EHMT2, FKBPL, FLOT1, GABBR1, GNL1, GPANK1, GPSM3, GTF2H4, HLA-A, HLA-B, HLA-C, HLA-DMA, HLA-DMB, HLA-DOA, HLA-DOB, HLA-DPA1, HLA-DPB1, HLA-DQA1, HLA-DQA2, HLA-DQB1, HLA-DQB2, HLA-DRA, HLA-DRB1, HLA-DRB5, HLA-E, HLA-F, HLA-G, HSD17B8, HSPA1A, HSPA1B, HSPA1L, IER3, KIFC1, LSM2, LST1, LTA, LTB, LY6G5B, LY6G5C, LY6G6C, LY6G6D, LY6G6F, MDC1, MOG, MPIG6B, MR1, MRPS18B, MSH5, MUC21, MUC22, MUCL3, NCR3, NELFE, NEU1, NFKBIL1, NOTCH4, NRM, OR2H2, PBX2, PFDN6, POLR1H, POU5F1, PPP1R10, PPP1R11, PPP1R18, PPT2, PRR3, PRRC2A, PRRT1, PSMB8, PSMB9, PSORS1C1, PSORS1C2, RGL2, RING1, RNF39, RNF5, RPP21, RPS18, RXRB, SFTA2, SKIC2, SLC39A7, SLC44A4, TAP1, TAP2, TAPBP, TCF19, TNF, TNXB, TRIM10, TRIM15, TRIM26, TRIM31, TRIM39, TRIM39-RPP21, TRIM40, TUBB, UBD, VARS1, VARS2, VPS52, VWA7, WDR46, WHR1, ZBTB12, ZBTB22, ZFP57

Column: 41586_2020_3039_MOESM3_ESM.xlsx-Sup_Table32-Unnamed_5
Genes (12): GABBR1, HLA-DPA1, HLA-DRA, MOG, POLR1H, PPP1R11, RNF39, TRIM10, TRIM15, TRIM26, TRIM39-RPP21, UBD

Column: 41586_2020_3039_MOESM3_ESM.xlsx-Sup_Table40-Supplementary_Table_40_Platypus_and_echidna_gametologue_pairs_information
Genes (55): AMH, ARF4, ARHGAP25, BPHL, CDYL, CNBP, CPT1C, CTCF, EDF1, EEF2, EXOC2, FEM1C, FOXC1, FOXF2, FOXQ1, GNA11, HNRNPA0, HNRNPK, ILF3, IRF4, JUNB, JUND, KHSRP, MAU2, MED26, MGAT1, MLLT1, OR6C3, PAXX, PCBD2, PCGF3, PHPT1, PIAS4, PITX1, PPP1R10, PPP4R2, PSMG4, PTBP1, PTEN, RAB7A, RACK1, RFX1, RIPK1, RNF17, RNF39, RPP40, RPTN, RREB1, RYBP, SDHA, SFTPA1, SMAD5, STK11, UPF1, VN1R3

Column: 41586_2020_3039_MOESM3_ESM.xlsx-Sup_Table48-Unnamed_1
Genes (10): DHODH, DHX38, DPEP1, HP, HPR, IST1, LGALS1, PKD1L3, PMFBP1, TXNL4B

Column: 41586_2020_3039_MOESM3_ESM.xlsx-Sup_Table52-Unnamed_1
Genes (17): ADGRL2, ADGRL4, CTBS, DNAJB4, DNASE2B, GIPC2, GNG5, IFI44, IFI44L, LPAR3, PRKACB, PTGFR, RPF1, SAMD13, SPATA1, SSX2IP, TTLL7

Column: 41586_2020_3039_MOESM3_ESM.xlsx-Sup_Table53-Unnamed_1
Genes (10): DBNDD2, EPPIN, PIGT, SDC4, SPINT3, SYS1, TP53TG5, WFDC2, WFDC6, WFDC8

Column: 41586_2020_3039_MOESM3_ESM.xlsx-Sup_Table54-Unnamed_1
Genes (21): AMBN, AMTN, CABS1, CSN1S1, CSN2, CSN3, ENAM, FDCSP, HTN1, HTN3, JCHAIN, MUC2, MUC3A, MUC5AC, MUC7, ODAM, PRG4, PRR27, STATH, SULT1B1, SULT1E1
